Paper: PMC11103438
Source: Rummagene, which extracts columns of genes from supplementary tables. Genes are given as human symbols even where the study used another organism, and not in the table's order.

Column: main.nxml-Table_2-Item; main.nxml-Table_3-Item
Genes (6): ATP5PF F2 F3 F5 F7 F8
